Source: Rummagene, which extracts columns of genes from supplementary tables. Genes are given as human symbols even where the study used another organism, and not in the table's order.

Genes (8): ACADS, ACO1, AHCY, BDH2, HSPA1A, MTHFD1L, TUFM, TXN
Column: mmc3.xlsx-Supp_Table_12-Unnamed_1

Genes (27): A2M, ANKRD40, APPBP2, ATPAF2, ATXN1, BCL2L1, BDNF, CMTM5, FBXL5, FUNDC1, HTT, IRF7, JPH3, KIF6, LNX2, LRRK2, MAP1LC3B, NLRX1, PON1, PPIF, PRKN, RAB27B, RING1, SEC22C, STX5, TTC5, YWHAZ
Column: mmc3.xlsx-Supp_Table_12-Unnamed_3

Genes (10): APOE, APP, ATXN1, HTT, LRRK2, MAP1LC3B, MAPT, PRKN, PRNP, PSEN1
Column: mmc3.xlsx-Supp_Table_14-Unnamed_1

Genes (10): ANKRD40, APP, APPBP2, LRRK2, MAP1LC3B, MAPT, PRKN, PRNP, PSEN1, YWHAZ
Column: mmc3.xlsx-Supp_Table_15-Unnamed_1

Genes (5): APP, MAPT, PRNP, PSEN1, RAB27B
Column: mmc3.xlsx-Supp_Table_16-Unnamed_1

Genes (5): APP, LRRK2, MAPT, PRNP, PSEN1
Column: mmc3.xlsx-Supp_Table_17-Unnamed_1

Genes (12): A2M, APP, BDNF, DNM2, JPH3, LRP8, MAP1LC3B, MAPT, PRKN, PRNP, PSEN1, YWHAZ
Column: mmc3.xlsx-Supp_Table_18-Unnamed_1

Genes (6): APP, FBXL5, LRRK2, MAPT, PRNP, PSEN1
Column: mmc3.xlsx-Supp_Table_19-Unnamed_1

Genes (9): APP, IRF7, KIF6, MAPT, PRNP, PSEN1, RING1, SEC22C, STX5
Column: mmc3.xlsx-Supp_Table_20-Unnamed_1

Genes (5): APP, MAPT, PON1, PRNP, PSEN1
Column: mmc3.xlsx-Supp_Table_21-Unnamed_1

Genes (10): APP, CMTM5, FUNDC1, LRRK2, MAP1LC3B, MAPT, NLRX1, PRKN, PRNP, PSEN1
Column: mmc3.xlsx-Supp_Table_22-Unnamed_1

Genes (12): APP, ATPAF2, ATXN1, BCL2L1, LNX2, MAP1LC3B, MAPT, PPIF, PRNP, PSEN1, TTC5, YWHAZ
Column: mmc3.xlsx-Supp_Table_23-Unnamed_1

Paper: PMC12757489
